Paper: PMC8555066
Gene lists read by software from the paper's tables and supplementary files (Rummagene). Names were converted to human gene symbols, whatever the organism studied; row order is not kept.

Column: 13073_2021_989_MOESM2_ESM.xlsx-Table_S7-Table_S7_Metastasis_related_genes
Caption: Helsinki was obtained from the patient. We collected in total 44 autopsy samples including **2**  Additional file 2: Tables S1-9
Genes (122): EGFR, ITGA10, LAMB1, ANGPTL4, RRM1, MAP2K4, ITGB5, MMP10, MMP2, GAS1, ITGB7, MAP2K7, CDH11, VCL, CD44, IL11, SNAI2, KISS1, PXN, ITGB4, CDH1, MMP14, ITGB8, KRAS, TNF, RHOB, MTDH, ITGB1, BRCA1, MCF2, MMP9, DRG1, LOX, RHOC, PPP1R12A, ANGPT2, GSN, ITGAV, ACKR1, ITGA1, NTRK2, TP53, ITGA11, PPP1R12B, BRCA2, ACTR2, MYH9, CFL1, MYH11, FN1, ITGA6, ITGAL, CSF2RB, MMP1, MET, PTK2, MYH14, DCC, SELP, ITGA5, ITGAD, ITGA9, ADGRG1, EREG, ACTR3, MED23, PEBP1, CTNNB1, ITGAE, MYC, PTHLH, RHOA, PTEN, ITGB3, TXNIP, DPP4, MMP3, ROCK2, LIMK2, MYL9, CDC42, VEGFA, AKAP12, ITGB6, ROCK1, KLF17, LIMK1, MYL12B, ITGB2, ACTN1, ITGAX, ARHGDIB, VTN, DLC1, ID1, F3, WAS, ERBB2, SELL, MYL6, ITGA2B, KDM1A, ITGA4, KISS1R, ITGAM, ITGA7, MYH10, CD82, PPP1CB, NME1, IL6, ITGA3, APC, TWIST1, BRMS1, ITGA8, TGFB1, SNAI1, RAC1, CASP8, ITGA2, PTGS2

Column: 13073_2021_989_MOESM2_ESM.xlsx-Table_S8-Unnamed_2
Caption: Helsinki was obtained from the patient. We collected in total 44 autopsy samples including **2**  Additional file 2: Tables S1-9
Genes (121): GTF3C5, CCDC148, ATP8B2, CYFIP2, PGLYRP3, FBN2, FER1L6, LYRM1, TAGAP, TP53, SUCLG2, FGA, ARL5C, MDN1, SMIM7, NAV1, AADACL3, SRPRA, NCAPD3, SYNE1, BIVM-ERCC5, COG1, OR10X1, PIDD1, NXN, FAM47C, PCDH20, HIVEP3, PROX2, SPATA31D1, PTGFR, SLC18B1, RAB4B, USH2A, GRHL2, ABCC10, OR4K17, COPS5, FAM186A, DPP6, NAV3, DDIAS, XRCC2, ANKRD54, RUNX1T1, MYO18B, ADAD1, HSPB7, C6orf136, ABHD17C, SBSN, MAGEC1, BAIAP2L2, ANKFY1, FPR3, STAB1, TMTC4, CWF19L2, BTNL2, OPTN, OXR1, RET, MAP2, WDR5, GLB1L, RTEL1, DPYSL4, TTLL5, MCM3, ZNF560, HMMR, ZAN, RIPOR1, GCNA, HSPG2, PTEN, GART, MDM2, ITIH4, GFPT2, COL5A3, KRTAP5-7, CRLF2, MYOF, EVC2, HEXD, PLCD1, PDGFRB, FRG1, ACTL7B, ERI1, TRIML2, CPNE9, TMEM71, SDCCAG8, NOTCH4, KCNH5, ISM1, PROM2, SYT1, VWDE, CDO1, SI, PUM1, TRPC6, PRRT4, PRRC2A, H4C5, SCN2A, NLRP8, CCDC174, BRINP1, ZFAT, CIART, UTRN, FRK, TTN, SPINK5, SRGN, IQGAP2, ZBTB11

Column: 13073_2021_989_MOESM2_ESM.xlsx-Table_S9-Table_S9_Tagetable_Mutations
Caption: Helsinki was obtained from the patient. We collected in total 44 autopsy samples including **2**  Additional file 2: Tables S1-9
Genes (20): MAP2K2, EPHA3, TP53, RB1, RET, CCND3, MYC, ESR1, MCL1, ATM, FBXW7, PTEN, CCNE1, AKT2, APC, ERBB2, FGFR1, MEN1, AURKA, RAF1
